Paper: PMC6720365
Source: Rummagene, which extracts columns of genes from supplementary tables. Genes are given as human symbols even where the study used another organism, and not in the table's order.

Column: ECAM2019-4946580.nxml--Gene
Caption: CA, USA. GAPDH was used as internal reference. The RT-PCR primers are listed in **Table 1**  Primers for quantitative RT-PCRGAPDHReverseSMAD2SMAD7TGFBR1TGFBR2TGFB1SMAD3
Genes (7): TGFB1 GAPDH TGFBR2 TGFBR1 SMAD2 SMAD7 SMAD3
